Source: Rummagene, which extracts columns of genes from supplementary tables. Genes are given as human symbols even where the study used another organism, and not in the table's order.

Genes (29): ACAN, ACKR3, ACTB, AKT1, BCAN, CD40, CD40LG, COL1A1, COL1A2, COL3A1, COL4A1, COL6A1, CXCL12, CXCR4, FN1, GAPDH, LOX, LOXL1, LOXL2, LOXL3, LOXL4, MMP1, MMP13, MMP2, MMP9, NCAN, SPP1, STAT3, VCAN
Column: CTM2-12-e997-s008.docx-1-Name
Caption: ctm2997‐sup‐0001‐SuppMat.docx  Click here for additional data file

Paper: PMC9339241
